Paper: PMC7050330
Gene lists read by software from the paper's tables and supplementary files (Rummagene). Names were converted to human gene symbols, whatever the organism studied; row order is not kept.

Column: v1.xml-Table_1-Gene
Genes (28): SPATA22, TEX12, SYCP1, CNTD1, SHOC1, MEIOB, REC8, SPO11, MSH5, RAD21L1, RAD50, REC114, RAD51, HORMAD1, BRCC3, MLH1, RNF212B, SYCP2, MLH3, HORMAD2, DMC1, MCMDC2, MEI4, MRE11, RNF212, MSH4, MUS81, TEX11

Column: v1.xml-Table_3-Gene; v1.xml-Table_4-Gene
Genes (31): MCMDC2, SYCP1, REC114, IHO1, SYCP2, TEX11, RNF212B, SPO11, MEI4, RNF212, MSH4, TEX12, SHOC1, DMC1, HORMAD2, RAD21L1, CCNB1IP1, RAD50, HFM1, BRCC3, MLH1, SPATA22, MUS81, MSH5, MRE11, CNTD1, HORMAD1, MEIOB, REC8, MLH3, RAD51

Column: v1.xml-Table_5-Gene
Genes (10): SHOC1, TEX11, RAD21L1, MRE11, IHO1, RNF212, REC8, SYCP2, SYCP1, MSH4

Column: v1.xml-Table_7-Unnamed_0
Genes (30): RAD50, SYCP1, MEIOB, RAD21L1, SYCP2, MCMDC2, REC114, HORMAD1, MSH5, MLH1, RNF212, HFM1, REC8, CCNB1IP1, IHO1, MRE11, SHOC1, CNTD1, HORMAD2, MEI4, TEX11, MLH3, DMC1, MSH4, MUS81, SPO11, SPATA22, BRCC3, TEX12, RAD51
